Paper: PMC4019504
Gene lists read by software from the paper's tables and supplementary files (Rummagene). Names were converted to human gene symbols, whatever the organism studied; row order is not kept.

Column: v1.xml-Table_1-Unnamed_2
Genes (10): AZGP1, CEMIP, CLDN1, CXCL8, DPEP1, ETV4, MMP3, SCD, SLC6A6, SPP1
